Paper: PMC6375741
Gene lists read by software from the paper's tables and supplementary files (Rummagene). Names were converted to human gene symbols, whatever the organism studied; row order is not kept.

Column: JBMR-34-241-s002.docx-5-gene
Caption: Supporting Data S1  Click here for additional data file
Genes (6): ASTN2 FRZB GLT8D1 IFRD1 SMAD3 TMEM38B
